Source: Rummagene, which extracts columns of genes from supplementary tables. Genes are given as human symbols even where the study used another organism, and not in the table's order.

Genes (8): GAPDH, ICAM1, IL13, IL6, MMP1, MMP3, MMP9, TSLP
Column: DataSheet_1.pdf-0-Name

Paper: PMC11188349
